Gene lists read by software from the paper's tables and supplementary files (Rummagene). Names were converted to human gene symbols, whatever the organism studied; row order is not kept.

Genes (43): CCL4, CD19, CD1C, CD44, CD79A, CD99, CLDN8, CLEC4C, CTLA4, CTSW, DDC, DUOXA1, ENPP3, ETV5, EXOSC7, FYB1, G0S2, GNAS, GNLY, GRHL1, HBA1, HLA-DRA, IFT88, ITGAX, LAG3, LIPA, MEIS2, MYRF, NCAM1, NFIB, NRP1, PCOLCE, PON1, RUNX1, S100A12, SERPINB6, SHF, SIX1, SLC23A2, TF, TFF1, TMEM158, TYROBP
Column: mmc2.xlsx-Marker_genes-Marker_genes
Caption: improved using cell type-specific gene sets rather than any single gene marker. Refer to **Table S1**  Table S1. List of marker gene sets per cell type, related to step 83

Genes (41): ALOX5, ANPEP, ATF3, ATP6V0D2, BCL11A, BPIFA1, CALCA, CD1C, CD8A, CPLX2, CST7, CTLA4, CYP3A4, DUOX1, DUSP1, DYNLT1, FCER1G, FN1, GNLY, GZMK, HBA2, HES4, IFT88, KIT, LAG3, LPL, MARCO, MS4A1, MYEF2, NCR1, NRP1, PFN1, PRF1, S100A9, SDC1, SIX1, ST20-MTHFS, STARD10, TCF7L2, TFF3, WNK1
Column: mmc2.xlsx-Marker_genes-Unnamed_3
Caption: improved using cell type-specific gene sets rather than any single gene marker. Refer to **Table S1**  Table S1. List of marker gene sets per cell type, related to step 83

Genes (40): ANXA1, ASAH1, ASCL1, ASNSD1, ATP11A, CD163, CD79A, CIB3, CMA1, CMC1, CYP2E1, EPAS1, ETV1, FDX1, FOXI1, FOXJ1, FUT4, GABRP, GZMA, GZMB, HBB, HIP1, IL22, IL3RA, IL7R, ITGAM, MTHFS, MUC6, MZB1, NFIB, NKG7, PPIG, PPP1R14A, PTMS, RFK, S100A8, SEMA3A, SIX1, TANC1, ZBED2
Column: mmc2.xlsx-Marker_genes-Unnamed_4
Caption: improved using cell type-specific gene sets rather than any single gene marker. Refer to **Table S1**  Table S1. List of marker gene sets per cell type, related to step 83

Genes (39): AGR2, AIF1, APOB, CD200R1, CD27, CD69, CERS4, CFAP210, CSF3R, DYNLRB1, FGFBP2, FXYD3, GRAMD2A, GSTO1, GZMB, GZMH, HBD, HES6, ID3, IL21R, ITGAX, JAM3, KLRC1, KLRD1, LILRA4, LIPA, MOSPD3, MS4A2, NFIX, PDCD1, PTPN18, RASD1, S100A6, SCG2, SCGB1C1, SLC6A8, SPP1, VCAN, ZNF584
Column: mmc2.xlsx-Marker_genes-Unnamed_5
Caption: improved using cell type-specific gene sets rather than any single gene marker. Refer to **Table S1**  Table S1. List of marker gene sets per cell type, related to step 83

Genes (34): ABHD6, ALOX15, ALOX5AP, ASGR1, ATOH8, CD27, CGA, DUSP18, FCGR3A, FCN1, GZMM, HBM, HLA-DRB5, IL6R, ITGAE, ITM2C, KLRC2, KLRG1, MUC16, RARB, RFX2, RPS2, S100A11, SCG5, SCGB1C2, SLC39A8, SOX6, SPARC, TFEB, TIGIT, TLR7, TNS1, TPSAB1, TULP3
Column: mmc2.xlsx-Marker_genes-Unnamed_6
Caption: improved using cell type-specific gene sets rather than any single gene marker. Refer to **Table S1**  Table S1. List of marker gene sets per cell type, related to step 83

Genes (31): ADAM8, AQP3, ASCL1, ATP6V1E1, CD28, CD33, CHL1, CXCR1, CYSTM1, GZMH, HBG1, ID4, KLF6, KLRD1, KLRF1, LY75, MATK, MEIS2, MUC5B, PCK1, PLK2, PLTP, PPP1R9A, PRDM16, RALA, RFX3, SFTPA2, SOCS3, SYK, TLR9, TPSB2
Column: mmc2.xlsx-Marker_genes-Unnamed_7
Caption: improved using cell type-specific gene sets rather than any single gene marker. Refer to **Table S1**  Table S1. List of marker gene sets per cell type, related to step 83

Genes (30): ASH1L, BPGM, CCL15, CCR1, CD2, CD81, CDKL4, CHGB, CLEC10A, GNLY, GPC4, HBG2, HLA-DRB1, HP, IL2RB, KLRK1, MUC4, NIPA1, OAT, PDPN, POLR2L, POR, RHBDD2, SELL, SFTPA1, SGPP2, SLC39A8, TCF4, TP73, ZNF205
Column: mmc2.xlsx-Marker_genes-Unnamed_8
Caption: improved using cell type-specific gene sets rather than any single gene marker. Refer to **Table S1**  Table S1. List of marker gene sets per cell type, related to step 83

Genes (26): ABHD3, ALAS2, ASS1, CD1D, CD3E, CD63, FGFBP2, HLA-DRA, HP, HSPB1, IZUMO1R, KLRC3, MOXD1, MSR1, MUC20, NUDT11, PALLD, PITX1, PKIB, TMEM97, TNS1, VAV1, WDR91, ZFAND1, ZNF440, ZSCAN25
Column: mmc2.xlsx-Marker_genes-Unnamed_9
Caption: improved using cell type-specific gene sets rather than any single gene marker. Refer to **Table S1**  Table S1. List of marker gene sets per cell type, related to step 83

Genes (26): APOE, ATP2A3, CCNJL, CEACAM1, CHI3L1, CXCR2, EZR, FCGR2B, GSTK1, HLA-DRB4, HPR, IL2RA, KLRC4, MUC15, OTP, PDPN, RBPMS, RMDN1, RPL35, SLC39A8, SYT7, TACSTD2, TCF7L1, TLR1, UNC13B, ZNF664
Column: mmc2.xlsx-Marker_genes-Unnamed_10
Caption: improved using cell type-specific gene sets rather than any single gene marker. Refer to **Table S1**  Table S1. List of marker gene sets per cell type, related to step 83

Genes (27): AGER, ALDH1A1, C20orf96, CALM2, CD3E, CEACAM3, CHIT1, CREB3L1, CSF1R, FLRT3, GNLY, GYPA, HLA-DRB3, HNF4A, HOXB2, IQGAP1, LPL, MTHFD2, MUC1, NFATC2, PI4K2B, PRF1, RPS4X, TIMP4, TMEM176B, TST, ZSCAN18
Column: mmc2.xlsx-Marker_genes-Unnamed_11
Caption: improved using cell type-specific gene sets rather than any single gene marker. Refer to **Table S1**  Table S1. List of marker gene sets per cell type, related to step 83

Genes (23): ALB, CCDC34, CEACAM6, CHAD, CTSK, FABP5, FAM107B, GATA6, GCNT3, GSTA5, GYPB, HLA-DRB5, HMGN1, IL25, MAN2A2, NFIB, PROX1, S100A8, SCGB1A1, SERPINF1, TFCP2L1, TLR4, UCHL1
Column: mmc2.xlsx-Marker_genes-Unnamed_12
Caption: improved using cell type-specific gene sets rather than any single gene marker. Refer to **Table S1**  Table S1. List of marker gene sets per cell type, related to step 83

Genes (23): ADH7, B2M, BCL11A, BMX, CAMK2D, CD40, CEACAM8, CFTR, CMTM8, FAM216B, GZMA, LRGUK, MMP9, MUC13, PCSK1, PLCXD1, PRKCZ, PRPS2, SAMD9L, SCGB3A2, STAT3, TGM2, ZNF618
Column: mmc2.xlsx-Marker_genes-Unnamed_13
Caption: improved using cell type-specific gene sets rather than any single gene marker. Refer to **Table S1**  Table S1. List of marker gene sets per cell type, related to step 83

Genes (21): ARHGAP25, ASCL3, BEX1, CD14, CD68, CD80, CD86, CLEC4F, CRTAC1, EFHC1, FABP12, FXYD6, HSPA1A, IRF4, MGAT3, MMP7, PARM1, PDLIM2, RSPH3, TSC22D3, USP5
Column: mmc2.xlsx-Marker_genes-Unnamed_14
Caption: improved using cell type-specific gene sets rather than any single gene marker. Refer to **Table S1**  Table S1. List of marker gene sets per cell type, related to step 83

Genes (20): C3, CCDC81, CD83, CSF1, EFHC1, FFAR4, FOXQ1, FTL, GLT8D1, HSPA1B, LILRB2, MRC1, PCDH18, PLAC8, S100A9, SLC12A2, STAT4, TCERG1L, THBD, ZDHHC3
Column: mmc2.xlsx-Marker_genes-Unnamed_15
Caption: improved using cell type-specific gene sets rather than any single gene marker. Refer to **Table S1**  Table S1. List of marker gene sets per cell type, related to step 83

Genes (19): CCR7, CFAP36, CLEC9A, DDC, DSP, ENO4, FCMR, HLA-DRB3, IGFBP7, LYPD2, MBOAT1, MCTP1, MPO, P2RY14, PER3, PON3, RORA, RPL15, TGIF2
Column: mmc2.xlsx-Marker_genes-Unnamed_16
Caption: improved using cell type-specific gene sets rather than any single gene marker. Refer to **Table S1**  Table S1. List of marker gene sets per cell type, related to step 83

Genes (19): ACYP1, DEFA1, EVC2, IGFBP5, IL17D, NAMPT, PARM1, PDE2A, PON1, PON2, S100A10, S100A16, S100A8, SFTPD, TCP11, TIMP3, TNFRSF6B, WFDC2, WWP1
Column: mmc2.xlsx-Marker_genes-Unnamed_17
Caption: improved using cell type-specific gene sets rather than any single gene marker. Refer to **Table S1**  Table S1. List of marker gene sets per cell type, related to step 83

Genes (18): ANAPC4, ASPH, CHKA, CHMP5, COL22A1, CSF3R, DEFB1, DNAJC15, DSC2, DSG2, HPGD, MARCO, NT5E, RBP4, SCGB1A1, SOX9, STAP1, TLR8
Column: mmc2.xlsx-Marker_genes-Unnamed_18
Caption: improved using cell type-specific gene sets rather than any single gene marker. Refer to **Table S1**  Table S1. List of marker gene sets per cell type, related to step 83

Genes (17): ACE2, CCZ1, CD14, CD22, CD4, CD9, CHGA, CHLSN, DEFB4A, FCN1, MGST1, ORAI2, RASSF7, RPS5, SIGLEC15, SPEF2, ZNF428
Column: mmc2.xlsx-Marker_genes-Unnamed_19
Caption: improved using cell type-specific gene sets rather than any single gene marker. Refer to **Table S1**  Table S1. List of marker gene sets per cell type, related to step 83

Genes (17): AMPH, C16orf89, CALCA, CCL22, CD8B, CNN2, DNAJC15, GZMB, IDO1, RPL4, SH2D7, SIRT3, SLC46A2, SPP1, TRPV6, TSPAN14, WFDC1
Column: mmc2.xlsx-Marker_genes-Unnamed_20
Caption: improved using cell type-specific gene sets rather than any single gene marker. Refer to **Table S1**  Table S1. List of marker gene sets per cell type, related to step 83

Genes (16): BNC1, CAPSL, CD68, CD74, DNAJC12, DSG2, ITGAM, KRT18, LYZ, PRF1, RNF186, SELENBP1, SIGLEC6, SLC34A2, SORD, TAX1BP3
Column: mmc2.xlsx-Marker_genes-Unnamed_21
Caption: improved using cell type-specific gene sets rather than any single gene marker. Refer to **Table S1**  Table S1. List of marker gene sets per cell type, related to step 83

Genes (16): ARID3B, CCL18, CD24, CETN2, HDC, IDO1, IL17RE, LAIR2, NANOGP8, PTP4A3, PTPN6, SGK1, SLC38A1, SQLE, TXNRD2, VEGFA
Column: mmc2.xlsx-Marker_genes-Unnamed_22
Caption: improved using cell type-specific gene sets rather than any single gene marker. Refer to **Table S1**  Table S1. List of marker gene sets per cell type, related to step 83

Genes (15): AVPI1, BMP2, CAMTA1, CD40LG, CTSW, CXCL13, FHAD1, H2AJ, ID1, IFT38, LY75, RPS17, S100A9, TLR1, TPM1
Column: mmc2.xlsx-Marker_genes-Unnamed_23
Caption: improved using cell type-specific gene sets rather than any single gene marker. Refer to **Table S1**  Table S1. List of marker gene sets per cell type, related to step 83

Genes (16): C16orf90, ENKUR, FCGR3A, FXYD3, HLA-DRB4, LRP11, MIA, NRXN1, PHYH, RGS2, RPL18A, S100A14, SLC34A2, SPI1, TLR4, VCAN
Column: mmc2.xlsx-Marker_genes-Unnamed_24
Caption: improved using cell type-specific gene sets rather than any single gene marker. Refer to **Table S1**  Table S1. List of marker gene sets per cell type, related to step 83

Genes (16): APOBEC3A, BEX2, CAPSL, CD69, CPM, EGFR, HLA-DRB1, ICAM1, IL2, KCNS3, LY6G6F, PGLYRP1, PLEKHB2, RNASE2, STARD3NL, ZC2HC1C
Column: mmc2.xlsx-Marker_genes-Unnamed_25
Caption: improved using cell type-specific gene sets rather than any single gene marker. Refer to **Table S1**  Table S1. List of marker gene sets per cell type, related to step 83

Genes (14): ANK3, CADM1, CCKAR, COTL1, IL17F, IL1R1, MCM3, NGF, NME5, PGAP2, RPL32, SFTA2, SH3BGRL, SPEF2
Column: mmc2.xlsx-Marker_genes-Unnamed_26
Caption: improved using cell type-specific gene sets rather than any single gene marker. Refer to **Table S1**  Table S1. List of marker gene sets per cell type, related to step 83

Genes (13): ALDH3B1, CYP2F1, DUSP7, ESRP1, GSTM1, HCK, LGALS1, LY6H, PIM2, PRKCZ, RBM47, RPS15A, TLR2
Column: mmc2.xlsx-Marker_genes-Unnamed_27
Caption: improved using cell type-specific gene sets rather than any single gene marker. Refer to **Table S1**  Table S1. List of marker gene sets per cell type, related to step 83

Genes (14): AXL, CAPG, CD80, CD9, CHN2, GPX1, HDC, IFTAP, MGAT3, PTTG1, TBCEL, TGFB2, UPK1B, ZNF266
Column: mmc2.xlsx-Marker_genes-Unnamed_28
Caption: improved using cell type-specific gene sets rather than any single gene marker. Refer to **Table S1**  Table S1. List of marker gene sets per cell type, related to step 83

Genes (14): ABI3BP, ARSJ, ARVCF, H2AZ2, IFT43, IL17C, PIK3CG, RILP, RPS3A, SCGB3A2, SERPINA1, SESN1, SNAP25, SOCS1
Column: mmc2.xlsx-Marker_genes-Unnamed_29
Caption: improved using cell type-specific gene sets rather than any single gene marker. Refer to **Table S1**  Table S1. List of marker gene sets per cell type, related to step 83

Genes (13): ASCL1, BRPF1, CLEC4C, F3, FCGR1A, GNAT3, IFNA1, ITGB6, KIAA2012, MYO5A, ORMDL1, PKP3, UPK3A
Column: mmc2.xlsx-Marker_genes-Unnamed_30
Caption: improved using cell type-specific gene sets rather than any single gene marker. Refer to **Table S1**  Table S1. List of marker gene sets per cell type, related to step 83

Genes (13): BSG, CSF2RA, EMB, IL12B, MALSU1, NOS2, POU2F3, PPDPF, PPP1R3B, SFN, SNCA, TECTA, XCR1
Column: mmc2.xlsx-Marker_genes-Unnamed_31
Caption: improved using cell type-specific gene sets rather than any single gene marker. Refer to **Table S1**  Table S1. List of marker gene sets per cell type, related to step 83

Genes (14): CCR2, CXCL10, EMP3, ENKUR, ERICH2, FLRT3, GUK1, JCHAIN, KRT5, NR1D1, PIAS1, PREP, RGS13, ZNF385B
Column: mmc2.xlsx-Marker_genes-Unnamed_32
Caption: improved using cell type-specific gene sets rather than any single gene marker. Refer to **Table S1**  Table S1. List of marker gene sets per cell type, related to step 83

Genes (13): CACNA2D1, CES1, CFL1, DCN, HSPH1, IL1R2, INPP5D, LRP5, PCOLCE, PON3, RHOA, TCIRG1, TGFB3
Column: mmc2.xlsx-Marker_genes-Unnamed_33
Caption: improved using cell type-specific gene sets rather than any single gene marker. Refer to **Table S1**  Table S1. List of marker gene sets per cell type, related to step 83

Genes (12): ANXA2, CD300LF, GTSF1L, IL18R1, LIMCH1, NFATC4, NME5, RASSF9, RNF181, SDC1, TCF4, TMEM171
Column: mmc2.xlsx-Marker_genes-Unnamed_34
Caption: improved using cell type-specific gene sets rather than any single gene marker. Refer to **Table S1**  Table S1. List of marker gene sets per cell type, related to step 83

Genes (12): CIMIP2B, CTTN, IL4, KLHDC8B, LIAT1, LRRC26, LST1, RPS18, RPS8, TMEM245, TMEM41B, VAMP8
Column: mmc2.xlsx-Marker_genes-Unnamed_35
Caption: improved using cell type-specific gene sets rather than any single gene marker. Refer to **Table S1**  Table S1. List of marker gene sets per cell type, related to step 83

Genes (12): ACOX2, CCR4, CD47, GABARAP, LRRC74B, NPNT, PDK4, PHLDA3, RAB9A, SERTAD3, SIGLEC1, TMBIM1
Column: mmc2.xlsx-Marker_genes-Unnamed_36
Caption: improved using cell type-specific gene sets rather than any single gene marker. Refer to **Table S1**  Table S1. List of marker gene sets per cell type, related to step 83

Genes (11): ACTA2, ADAM28, AKR1B10, CA8, EMP1, GPRIN2, LIMS2, NADK2, SELL, TSPAN6, VCAN
Column: mmc2.xlsx-Marker_genes-Unnamed_37
Caption: improved using cell type-specific gene sets rather than any single gene marker. Refer to **Table S1**  Table S1. List of marker gene sets per cell type, related to step 83

Genes (12): ACTB, ARHGEF28, CD70, EPCAM, FCER1A, ITGB6, ITGB7, JUNB, ODC1, RAB38, RNASE4, RSPH9
Column: mmc2.xlsx-Marker_genes-Unnamed_38
Caption: improved using cell type-specific gene sets rather than any single gene marker. Refer to **Table S1**  Table S1. List of marker gene sets per cell type, related to step 83

Genes (11): APOC1, CD5, CTNND2, ENPP1, FGF9, HSPH1, LPCAT1, SH3BGRL3, SPIB, TTC12, ZMPSTE24
Column: mmc2.xlsx-Marker_genes-Unnamed_39
Caption: improved using cell type-specific gene sets rather than any single gene marker. Refer to **Table S1**  Table S1. List of marker gene sets per cell type, related to step 83

Genes (11): BSPRY, CATIP, DAPL1, DST, GNG13, HOPX, IFITM2, NME1-NME2, PDRG1, PSMD8, SLAMF1
Column: mmc2.xlsx-Marker_genes-Unnamed_40
Caption: improved using cell type-specific gene sets rather than any single gene marker. Refer to **Table S1**  Table S1. List of marker gene sets per cell type, related to step 83

Genes (11): AIG1, ETHE1, FERMT3, IFITM1, IL5, KIAA2012, LIMCH1, RPS12, SFTA2, SPNS2, ZNF296
Column: mmc2.xlsx-Marker_genes-Unnamed_41
Caption: improved using cell type-specific gene sets rather than any single gene marker. Refer to **Table S1**  Table S1. List of marker gene sets per cell type, related to step 83

Genes (11): CBLB, CEBPA, ELAPOR1, GLB1L2, IFITM3, IRAG2, KLRK1, MREG, PEBP4, SAMHD1, SAT1
Column: mmc2.xlsx-Marker_genes-Unnamed_42
Caption: improved using cell type-specific gene sets rather than any single gene marker. Refer to **Table S1**  Table S1. List of marker gene sets per cell type, related to step 83

Genes (11): FOLR1, FXYD3, KRT15, LOXL4, LY9, MRPS17, NUPR1, REEP5, RPS2, UGT8, YAE1
Column: mmc2.xlsx-Marker_genes-Unnamed_43
Caption: improved using cell type-specific gene sets rather than any single gene marker. Refer to **Table S1**  Table S1. List of marker gene sets per cell type, related to step 83

Genes (9): ANO1, GNB3, LZTFL1, PERP, PPA1, SFN, SH3GL3, TNF, WDR31
Column: mmc2.xlsx-Marker_genes-Unnamed_44
Caption: improved using cell type-specific gene sets rather than any single gene marker. Refer to **Table S1**  Table S1. List of marker gene sets per cell type, related to step 83

Genes (11): BPHL, CYP3A5, ENOX2, FKBP5, GATA3, HPN, KRT17, ST3GAL5, TM2D3, TMEM37, TRPM5
Column: mmc2.xlsx-Marker_genes-Unnamed_45
Caption: improved using cell type-specific gene sets rather than any single gene marker. Refer to **Table S1**  Table S1. List of marker gene sets per cell type, related to step 83

Genes (10): CALML4, CRLF1, CYP3A7-CYP3A51P, EPHA1, LYPD2, PIK3R5, POLE3, RPS24, SERPINF1, ZDHHC20
Column: mmc2.xlsx-Marker_genes-Unnamed_46
Caption: improved using cell type-specific gene sets rather than any single gene marker. Refer to **Table S1**  Table S1. List of marker gene sets per cell type, related to step 83

Genes (11): ALS2CL, CAB39, CCDC28B, CD84, CTXN1, CYP3A7, FDX1, MYO1C, RPL13, TMEM135, WDR19
Column: mmc2.xlsx-Marker_genes-Unnamed_47
Caption: improved using cell type-specific gene sets rather than any single gene marker. Refer to **Table S1**  Table S1. List of marker gene sets per cell type, related to step 83

Genes (11): ADAMTS1, BEX1, CCDC88C, CYP3A4, ENTPD1, ESPN, NRP2, RPS8, RSPH1, RSPH9, YBX1
Column: mmc2.xlsx-Marker_genes-Unnamed_48
Caption: improved using cell type-specific gene sets rather than any single gene marker. Refer to **Table S1**  Table S1. List of marker gene sets per cell type, related to step 83

Genes (10): ANXA4, CCR5, ELOB, LTBP4, MFSD2A, RSPH1, SCD, SUN1, TCEA3, TF
Column: mmc2.xlsx-Marker_genes-Unnamed_49
Caption: improved using cell type-specific gene sets rather than any single gene marker. Refer to **Table S1**  Table S1. List of marker gene sets per cell type, related to step 83

Genes (10): CCDC120, CCL5, CFI, COPRS, GLUL, HP, IFT74, MSN, NSUN7, PLCH2
Column: mmc2.xlsx-Marker_genes-Unnamed_50
Caption: improved using cell type-specific gene sets rather than any single gene marker. Refer to **Table S1**  Table S1. List of marker gene sets per cell type, related to step 83

Genes (10): ANKRD28, BPHL, CECR2, FECH, HPR, HUNK, IL17RB, IVNS1ABP, NCKAP1, SAXO4
Column: mmc2.xlsx-Marker_genes-Unnamed_51
Caption: improved using cell type-specific gene sets rather than any single gene marker. Refer to **Table S1**  Table S1. List of marker gene sets per cell type, related to step 83

Genes (10): ANXA8L1, AVIL, CLDN10, CTNND2, DAPK2, IL10, NPNT, RDH12, SRP14, ZMYND10
Column: mmc2.xlsx-Marker_genes-Unnamed_52
Caption: improved using cell type-specific gene sets rather than any single gene marker. Refer to **Table S1**  Table S1. List of marker gene sets per cell type, related to step 83

Genes (10): AQP3, CCDC107, CD82, EFEMP1, ERICH2, GGCX, HAP1, HLA-DPB1, IL1R1, KCNK1
Column: mmc2.xlsx-Marker_genes-Unnamed_53
Caption: improved using cell type-specific gene sets rather than any single gene marker. Refer to **Table S1**  Table S1. List of marker gene sets per cell type, related to step 83

Genes (10): ACOX2, ADGRG1, BCL6, CYBRD1, GTF2I, LCMT2, LTC4S, MXRA8, RPL17-C18orf32, TPBG
Column: mmc2.xlsx-Marker_genes-Unnamed_54
Caption: improved using cell type-specific gene sets rather than any single gene marker. Refer to **Table S1**  Table S1. List of marker gene sets per cell type, related to step 83

Genes (10): CPXM2, EIF3B, IL6, MYCBP, NKD1, PCDH1, RPS5, SCD, SCGB1A1, SLC46A1
Column: mmc2.xlsx-Marker_genes-Unnamed_55
Caption: improved using cell type-specific gene sets rather than any single gene marker. Refer to **Table S1**  Table S1. List of marker gene sets per cell type, related to step 83

Genes (8): CRB3, HIPK2, HK2, MECOM, POLR3K, RASSF6, SPA17, TUBB6
Column: mmc2.xlsx-Marker_genes-Unnamed_56
Caption: improved using cell type-specific gene sets rather than any single gene marker. Refer to **Table S1**  Table S1. List of marker gene sets per cell type, related to step 83

Genes (10): EGFL6, HPCAL1, KCTD12, PPDPF, PTN, SCGB3A1, SPEF1, STAT6, TEX264, VSIG2
Column: mmc2.xlsx-Marker_genes-Unnamed_57
Caption: improved using cell type-specific gene sets rather than any single gene marker. Refer to **Table S1**  Table S1. List of marker gene sets per cell type, related to step 83

Genes (10): ANKRD29, C22orf23, CLXN, ERRFI1, FLRT2, HMGN3, MAF, PCNT, PRSS53, RPL12
Column: mmc2.xlsx-Marker_genes-Unnamed_58
Caption: improved using cell type-specific gene sets rather than any single gene marker. Refer to **Table S1**  Table S1. List of marker gene sets per cell type, related to step 83

Genes (10): ACSL1, ANXA8L1, ATP6V1F, CAMKK1, COL12A1, DCLK1, DHFR, DUSP14, FBXL12, ITGAE
Column: mmc2.xlsx-Marker_genes-Unnamed_59
Caption: improved using cell type-specific gene sets rather than any single gene marker. Refer to **Table S1**  Table S1. List of marker gene sets per cell type, related to step 83

Genes (8): ADORA2B, ANKRD65, DSTN, E2F4, IDE, MATK, RSPH4A, ZNF202
Column: mmc2.xlsx-Marker_genes-Unnamed_60
Caption: improved using cell type-specific gene sets rather than any single gene marker. Refer to **Table S1**  Table S1. List of marker gene sets per cell type, related to step 83

Genes (9): AGR3, ALAD, ATP5F1E, CLEC7A, COL25A1, LDLR, MTX2, SLC31A1, TMEM129
Column: mmc2.xlsx-Marker_genes-Unnamed_61
Caption: improved using cell type-specific gene sets rather than any single gene marker. Refer to **Table S1**  Table S1. List of marker gene sets per cell type, related to step 83

Genes (9): COL4A6, GKN2, IGF2, IL17RC, SEC14L3, SH3BGRL3, SLC25A37, TCTA, TMEM139
Column: mmc2.xlsx-Marker_genes-Unnamed_62
Caption: improved using cell type-specific gene sets rather than any single gene marker. Refer to **Table S1**  Table S1. List of marker gene sets per cell type, related to step 83

Genes (9): CYBA, EFCAB10, IL18, ISCA1, MAL2, MAOB, MSN, SFTA2, UBXN10
Column: mmc2.xlsx-Marker_genes-Unnamed_63
Caption: improved using cell type-specific gene sets rather than any single gene marker. Refer to **Table S1**  Table S1. List of marker gene sets per cell type, related to step 83

Genes (9): ACTG1, CCDC78, CD247, CHAD, EGFL6, IFT140, NCKAP5, RHOBTB2, XIAP
Column: mmc2.xlsx-Marker_genes-Unnamed_64
Caption: improved using cell type-specific gene sets rather than any single gene marker. Refer to **Table S1**  Table S1. List of marker gene sets per cell type, related to step 83

Genes (9): CIRBP, COL17A1, CTSZ, IL9, NADK2, NME3, PTTG2, SLC25A23, TOM1L1
Column: mmc2.xlsx-Marker_genes-Unnamed_65
Caption: improved using cell type-specific gene sets rather than any single gene marker. Refer to **Table S1**  Table S1. List of marker gene sets per cell type, related to step 83

Genes (9): AQP4, CD5, DNAI1, ESRP1, GDA, SLC22A3, SPMIP6, STK36, ZBTB16
Column: mmc2.xlsx-Marker_genes-Unnamed_66
Caption: improved using cell type-specific gene sets rather than any single gene marker. Refer to **Table S1**  Table S1. List of marker gene sets per cell type, related to step 83

Genes (9): ADAM10, ADGB, FOXO1, KRT19, PDCD1, PPARGC1A, RPL28, SLC7A4, SPEF1
Column: mmc2.xlsx-Marker_genes-Unnamed_67
Caption: improved using cell type-specific gene sets rather than any single gene marker. Refer to **Table S1**  Table S1. List of marker gene sets per cell type, related to step 83

Genes (9): COL4A4, IL17RA, LHFPL3, LPCAT1, PDZD2, RPL13A, SEC22A, TBATA, TOP3B
Column: mmc2.xlsx-Marker_genes-Unnamed_68
Caption: improved using cell type-specific gene sets rather than any single gene marker. Refer to **Table S1**  Table S1. List of marker gene sets per cell type, related to step 83

Genes (9): FADS2, IGFBP7, IL4R, ILKAP, MIPEP, NOL9, PSME1, RPL9, SERPINB5
Column: mmc2.xlsx-Marker_genes-Unnamed_69
Caption: improved using cell type-specific gene sets rather than any single gene marker. Refer to **Table S1**  Table S1. List of marker gene sets per cell type, related to step 83

Genes (9): ALAD, B9D1, CHCHD2, CLIC5, KRT15, MDH1B, RNASE4, TNF, ZBTB44
Column: mmc2.xlsx-Marker_genes-Unnamed_70
Caption: improved using cell type-specific gene sets rather than any single gene marker. Refer to **Table S1**  Table S1. List of marker gene sets per cell type, related to step 83

Genes (9): B9D1, ID3, PPM1H, RAI2, RPL10A, SEC14L3, SERPINB4, SOCS3, SREBF1
Column: mmc2.xlsx-Marker_genes-Unnamed_71
Caption: improved using cell type-specific gene sets rather than any single gene marker. Refer to **Table S1**  Table S1. List of marker gene sets per cell type, related to step 83

Genes (9): CCR3, CLMN, FHIT, GPC4, LRRC10B, PTPN13, RBMS1, SERPINB3, VIM
Column: mmc2.xlsx-Marker_genes-Unnamed_72
Caption: improved using cell type-specific gene sets rather than any single gene marker. Refer to **Table S1**  Table S1. List of marker gene sets per cell type, related to step 83

Genes (8): ERRFI1, FAM13A, IL23A, LSR, MSRA, RPS27A, TMOD1, TRIB1
Column: mmc2.xlsx-Marker_genes-Unnamed_73
Caption: improved using cell type-specific gene sets rather than any single gene marker. Refer to **Table S1**  Table S1. List of marker gene sets per cell type, related to step 83

Genes (9): ABHD17C, DIS3L, EFCAB10, GPM6B, HSPB1, IL23R, NUCB2, TM7SF2, WRAP53
Column: mmc2.xlsx-Marker_genes-Unnamed_74
Caption: improved using cell type-specific gene sets rather than any single gene marker. Refer to **Table S1**  Table S1. List of marker gene sets per cell type, related to step 83

Genes (9): FBXL6, GCSH, IL27RA, MPV17L2, NFS1, RIMS4, SH3PXD2B, SLC23A1, TMSB4X
Column: mmc2.xlsx-Marker_genes-Unnamed_75
Caption: improved using cell type-specific gene sets rather than any single gene marker. Refer to **Table S1**  Table S1. List of marker gene sets per cell type, related to step 83

Genes (9): GALC, IFT22, MGST1, MMP16, RPS6, SOCS5, SPAG8, SPINT1, SUSD2
Column: mmc2.xlsx-Marker_genes-Unnamed_76
Caption: improved using cell type-specific gene sets rather than any single gene marker. Refer to **Table S1**  Table S1. List of marker gene sets per cell type, related to step 83

Genes (9): AK7, DCXR, DPP4, GZMA, OAT, S100A4, SOSTDC1, SPA17, UBE2B
Column: mmc2.xlsx-Marker_genes-Unnamed_77
Caption: improved using cell type-specific gene sets rather than any single gene marker. Refer to **Table S1**  Table S1. List of marker gene sets per cell type, related to step 83

Genes (9): BEX2, CST3, IL3, KCNE2, SEMA3B, SLC1A3, SMIM7, USP18, ZMYND10
Column: mmc2.xlsx-Marker_genes-Unnamed_78
Caption: improved using cell type-specific gene sets rather than any single gene marker. Refer to **Table S1**  Table S1. List of marker gene sets per cell type, related to step 83

Genes (8): CALD1, CEBPB, DHRS3, FZD6, MMP14, PGPEP1, PRKAB1, SERF2
Column: mmc2.xlsx-Marker_genes-Unnamed_79
Caption: improved using cell type-specific gene sets rather than any single gene marker. Refer to **Table S1**  Table S1. List of marker gene sets per cell type, related to step 83

Paper: PMC9597186 (part 1 of 3)
